Gene lists read by software from the paper's tables and supplementary files (Rummagene). Names were converted to human gene symbols, whatever the organism studied; row order is not kept.

Genes (6): AKR1C1, AKR1C2, CTSG, DSC2, DSG1, PAEP
Column: Table_1.docx-1-Table_S2_Readability_of_different_responsers_for_both_question_banks; Table_1.docx-2-Table_S3_Response_characteristics_of_different_responsers_for_both_question_banks

Paper: PMC12170551
